Paper: PMC7062073
Source: Rummagene, which extracts columns of genes from supplementary tables. Genes are given as human symbols even where the study used another organism, and not in the table's order.

Column: rsos191887.nxml--fragment
Caption: complete specimen using AidLab DNA extraction kit (AidLab Biotechnologies, Beijing, China). Nine primer pairs (**table 1**)  Primers used for amplification and sequencing of the mitochondrial genome of Asotana magnificaF1SSR1F2SSR2F3SSR3F4SSR4F5SSR5F6SSR6F7SSR7F8SSR8F9SSR9
Genes (11): ATP5PF, F2, F3, F5, F7, F8, F9, SSR1, SSR2, SSR3, SSR4
